Paper: PMC3020287
Gene lists read by software from the paper's tables and supplementary files (Rummagene). Names were converted to human gene symbols, whatever the organism studied; row order is not kept.

Column: main.nxml--Gene
Caption: MasterMix Plus Low ROX (Eurogentec, Seraing, Belgium). Primer and probe sequences are listed in **Table 1**  Sequences of primers and probes applied in real-time PCR analysisβ2mACTBIFIT1ISG15CXCL10CXCL11CCL8
Genes (6): ACTB CCL8 CXCL10 CXCL11 IFIT1 ISG15
